Source: Rummagene, which extracts columns of genes from supplementary tables. Genes are given as human symbols even where the study used another organism, and not in the table's order.

Genes (13): NEUROD1 INS CEL KLF11 PDX1 GCK APPL1 KCNJ11 BLK HNF1A HNF4A HNF1B ABCC8
Column: 13098_2020_Article_557.nxml--Gene_name
Caption: mutations in Glucokinase (GCK), presenting as mild non-progressive hyperglycemia since birth [4]; hepatocyte nuclear factor-**1**  MODY—genes and relative prevalenceGCKHNF1AHNF4AHNF1BABCC8KCNJ11INSPDX1NEUROD1CELKLF11PAX 4BLKAPPL1

Paper: PMC7282127
